Paper: PMC6724471 (part 1 of 3)
Source: Rummagene, which extracts columns of genes from supplementary tables. Genes are given as human symbols even where the study used another organism, and not in the table's order.

Column: ADVS-6-1900782-s006.xlsx-B-1-Unnamed_1; ADVS-6-1900782-s007.xlsx-C-The_original_data_for_Figure_1d_The_overlap_sgRNAs_among_different_groups
Caption: Supplementary  Click here for additional data file
Genes (1105): HIC2 MOBP HEATR1 SOX12 CFHR1 CDCA8 RAB5B GNL3 ACKR5 KRTAP4-12 ZNF165 LRRC14 SUN1 KMT5A SKA2 SMARCE1 QRFP PTPRJ PRXL2B CYP3A7 SIGLEC14 TBCD ZNF486 NUDCD2 EBNA1BP2 GAPDH SIGMAR1 MCHR1 IPMK CD96 NAV1 GFAP CC2D2B GAREM2 CDK18 HNRNPU SBSN AGPAT5 TXNDC9 PCCA PMF1 HMMR EIF4E1B SEMA4C SNRPC TLR8 NOP56 SNRNP48 RAB3IL1 RPL26 ADGRG1 MT4 ZNF777 DDX19B POLR2L TRIM58 CBFB CSN1S1 LAMTOR4 NOP53 DMTF1 EQTN SLF2 ANKRD34C SNAP29 SEH1L TLN1 LIN7A AJAP1 HERC6 IARS1 ANTKMT TPX2 ALKAL2 KBTBD13 OR10H5 CUX1 POLD3 PCBP1 RC3H1 RNF19A NOC4L ACOT13 ECHDC2 NUP153 RALGDS ZNF552 HAUS1 SART1 CXADR GOSR2 MMUT KIAA0319L OR10H3 WDR83OS JSRP1 CSF1 OR5B12 CTAGE1 GSTCD ZDHHC8 ICE2 PHF10 AP2B1 LAPTM4A PRMT8 CXorf38 BATF2 MT1A SIAH2 BCDIN3D HM13 SYNGR2 TMEM184A EFR3A H2AC25 HHEX EOGT NCAM2 LDLRAD4 LIF NECTIN3 SERPINB5 DNM2 HUS1 CBR3 RSL24D1 RSPRY1 PACSIN2 NTNG2 RPTN ZNF358 ZNF747 TBC1D30 TRAF3IP2 SAPCD2 SOD1 DUSP10 ARIH1 DENND6A ARAP2 EED CITED1 DHX36 RCOR1 NPRL3 CLXN UQCRH RPS21 VIPAS39 ENPP7 LRTM2 TBC1D26 RPS13 COA5 OR4C11 TXNRD1 UPF1 SLC29A1 BSND ATXN7L2 SPATA6 SOX5 CTSS OTUD7A SLC33A1 METRNL IKBIP UTP14A GLMP CEBPA WDPCP RRN3 ADAMTS3 C3orf18 ZIM2 HERC2 CPTP SHISAL2A HYOU1 DNAH12 RBM43 MRPL40 BCL2L14 PGM3 NSG2 IFNW1 PSMA7 DICER1 NDST4 SPINT4 ZNF585B G3BP2 RPS15A TDO2 AKR7A3 GTF2F1 NSUN3 KLHDC7B COG3 SDAD1 STK32A ABHD17A YTHDC1 ARFIP2 CPNE9 THRA NDUFB8 NAV3 CACTIN KIF9 BSPH1 MRGPRX4 GIT1 DHRS4L2 CCDC124 MGST3 FAM86B2 CXCL5 PARVG PRKAR1A CBY3 PELO LAMTOR1 FAM86B1 MAD2L1BP KCTD3 SP9 RHEBL1 PUS7L C14orf132 ATP12A RPL7L1 ADM5 C1QTNF2 ACBD6 ABCB7 TRIM38 KCNV2 PRKCA DDX1 SEMA5A HIRIP3 HOXD9 ODAM RNF217 PLK1 HNRNPA1L2 USPL1 EFNA2 CAGE1 ITGAM ATP2A2 IL1R1 SLC34A2 TRPM5 OR5C1 CD24 ZNF182 ZNF8 TRMT10B ADCY4 TSLIG3A PMPCB FDX2 OR4K1 CCDC77 NECTIN2 FAM171B FOXL1 PGBD3 SGCB KPTN MBOAT4 IARS2 SLC39A12 METTL13 PYROXD1 YWHAH CCT6A SPAST UNC45A XK SSX3 RHEB SAMD4B DDX46 NDUFB4 CYP3A43 PSMG4 SSTR2 METTL21A RNF8 C2 TSACC MPHOSPH8 LTB4R2 UBXN7 CHRNA10 ZBTB2 ZNF80 HNRNPA1 GPT2 PABPC3 S1PR5 MCTP1 SRPRA DNM1 OR52R1 SPATA19 UPP2 SGIP1 HELQ EIF3I MAGEF1 TMEM116 IL18 UROD CD2 ZNF615 MARK2 ANKRD36 CNTNAP2 COL5A2 SPSB4 HDGFL1 GPR139 NR1D1 MYADML2 CEP85 RLIM PGAM1 OR5H14 CISD2 PLPP6 INO80E PPP1R2 CSNK2A2 STEAP3 EIF2S2 PRPS2 EIF3D POLR3G NPEPL1 MUS81 PRRG4 SFPQ BOLA1 SPDYE2B SNX22 PRMT5 WDR6 UBA1 DYNLRB1 RAD21L1 FOLR2 VXN SPOCK2 TRAPPC2 GNG3 TPPP HSPA8 NVL ZNF273 SLC28A1 UBE2E1 HNRNPM ANKS3 ATM CACNG1 TLCD3B PHLDB3 BTBD6 B3GAT1 DDX10 C2CD4B CUL9 DAPK2 VHL TSPAN1 ZNF732 WDR75 SLC22A24 KIF3A ADGRF5 UBXN2A C1orf53 FXR1 MTRF1L CHODL NUP155 NUTF2 GJB4 C5orf47 POLR1H DIAPH2 RNPS1 SELPLG WASF2 GLE1 CDC20 ZNF136 ARF5 ITGA4 ACVR2B TFAP2E ARPP21 PCYT2 EBF3 LTK UBR7 MCM10 LSM14B FGF1 PTPDC1 KNOP1 ZNF496 POP5 COA1 OR2M7 CCDC172 TRIB3 PPIP5K2 POMP UFD1 POU2F1 PTPN2 CDC5L RABEPK HPRT1 HARS1 RPS23 CISH TMSB10 PEX26 NAB2 LTV1 FLRT3 STRADB RPL39 PSMC6 MAD2L2 MED14 MACROD2 IRF7 APOBEC1 DDX59 FLACC1 CRNKL1 TRAF1 RAB21 ARMC5 PTX4 RNF135 WDR46 CTU2 CAPRIN2 OARD1 ZFP2 CDK9 NOC3L POMT2 DDX23 ZNF382 TTF1 RHCE GINS4 FAM217B COQ9 FSD1 RAB40C ESF1 GRPEL1 VPS13C DUT DPP6 MESP1 NUMA1 RPS12 BCL11A EMG1 AATF MRPS5 MAP4 DNAJC5B APBB3 LRFN2 CACNA1F PDIA5 MIPOL1 TMEM134 KLHL22 TRIM48 RIOK1 TBX4 PRAMEF18 LRRFIP2 RPL8 GAD1 MLF2 MGRN1 ANKRD12 S100PBP PAXX CRAT ARHGAP6 KIF11 PDCD2 NUF2 HDDC2 KRTAP9-4 RAB29 ZNF428 NOL6 ARPC2 CHCHD2 ANKZF1 PPEF1 SF3B1 AGAP3 YBX2 DPY19L4 C2CD5 PRCP GPX5 RYR2 GMIP NAPRT CSTF1 GPRIN1 NAA10 NHLRC2 LACRT FHL2 RIGI RPL17-C18orf32 KIAA0586 CASKIN1 VPS37B AK5 FAM43A DCTN3 PLK5 MRPS21 CATIP GPR87 DYNC2H1 UBXN4 SEC61A1 MMP19 RPL24 SLC5A1 UBA7 BRCC3 ZNF160 STEAP4 SEPSECS TCOF1 SUN3 CHL1 KHSRP CNST FCER2 PHETA1 ANKRD1 ADAM19 PTPN21 MPZ GABRG1 DHH PSMD8 SLC41A2 QTMAN PBK GDPD5 ARL4A SLC25A45 OAT NUFIP1 KRTAP9-6 ANAPC5 ATP13A1 OR6C4 ALG12 NLRC5 PMCH LCOR VGF NNMT RIOK3 H2AC17 POLR1G JUN PLBD1 AUH MRTFA RNGTT CCDC183 ASGR1 DSTN CHMP4C ALDOA FAM32A SURF1 SNRNP35 ITIH3 ZIC3 UPP1 CDC26 RPTOR AVPI1 ZNF519 PRTN3 IMPDH1 TCP11X2 USP46 EPS15L1 PGS1 TMEM165 BEX5 CSTA EIF2AK4 ETV6 KRTAP25-1 RNF133 EPHA2 LSM4 ZNRF1 CKLF NPTX1 STMP1 ZNF232 OR52K2 TMPRSS3 MED8 LIMA1 CENPK SWT1 CRACR2A ZNF736 TSR1 RASSF2 CAPN3 IER5 MYL1 TBXA2R GPR4 ANOS1 MYO1C REDIC1 OR2AG1 POLA1 DHX37 VCAN MRPL20 LIN52 ZNF561 LIPT1 HSPH1 U2AF2 KIF2A C19orf25 DMRTA1 MEGF9 PSMA6 MAD2L1 SERPINB1 PRPF38A ZNF682 PPARG ZBTB14 ATXN7 CDKL3 TMEM14A OTOG RPS4X C2CD4A POLR2C IFT74 TFDP2 SHQ1 CEP192 IL27RA MCM4 HMGN2 KRTAP4-7 QDPR SMC3 FTL FBXO16 SNRNP25 C9orf85 PPP1CB UBE2D1 SEMA4G SNRPA ZMYND11 RC3H2 ZNF721 EIF3F ARL13B GAPT ZNF785 GDF9 C1orf141 COPS5 LCORL LYSMD2 CHRNB1 ABCC2 PRPF18 TAS1R2 AURKB OVCA2 SCAMP3 TMCC2 DYNLT2B TMEM178A CNOT3 TOP2A NUP93 SIGLEC7 KIF2C TTLL1 PRPF38B FOXD4L3 CCDC88A TNFSF9 ATP6V0A1 CRH GOLIM4 NOP16 MAP2K1 BTBD17 EEF1A1 VWA1 RAD23B CALN1 SPDL1 CYP21A2 UBQLN4 TLNRD1 VDAC3 KHDC1L MC4R H2BC21 G6PC3 ARL14EP GOLGA8B SS18L2 RAB3IP TRPV2 SALL2 RGPD3 COPE DMXL1 MYBL1 PLPPR4 PDCD7 CYP2C9 FGB TAF4 GP5 ZNF569 EBLN1 XRCC4 ELSPBP1 DEK PPM1N RPS20 HUWE1 FAM110B PRRX2 KCNH4 CDKN2AIP RGS16 MGARP ING3 SPDYE2 RIF1 MIX23 KRTAP19-6 MCM5 TBL1X RMDN3 FCGR1A SNX1 NUDT13 TPCN2 TMA7 GTF2B ECHDC3 SOBP CKMT1A FOXD4L5 TMED3 KRTAP9-9 PES1 TRNT1 GFM2 ELN C4BPA GAS1 RPL36A JAM3 ACSM3 LRRC24 AFG2B SYT14 PPDPFL TIFA ACKR4 ZDHHC1 GABPB1 FGFRL1 CELF3 GTF3C5 LAMA4 TCP1 PLN WASHC5 NDUFS8 IGBP1 SELENOK SATL1 CSAD ANO10 YAP1 GEMIN2 AKAP4 CHMP2A GIMD1 PIK3R4 STRN4 TBC1D22B ZBTB10 FOXD4L6 TMEM258 DDX24 H3-3A TM4SF18 CDA DAB2 PSORS1C1 TTI1 SRSF4 ORMDL3 LENG1 YPEL1 CSPG5 PARN PRPF4 ADSS2 IGFL3 TOMM20 SEMA6D RPS26 YARS1 RPL6 GASK1A FXYD6 IRAK1BP1 ARHGEF9 C1QL2 RNPC3 MRPS26 AK7 EFCAB9 VAMP4 PALM2AKAP2 STK4 CARM1 ATP1A4 HTR1B GBP1 ANAPC11 PCK1 SRSF10 SNAPC4 SIDT1 MUCL3 NBPF9 EPCIP PRKCH TLK1 MIER2 PTCD2 TRAIP CHD2 MAU2 BUD31 PDGFC CENPC HCFC1 SCN11A USP25 PPA2 ECD DGAT2L6 HID1 LUC7L3 PAPSS2 WIPI2 TUBA3E KRT5 LEFTY2 RPS19 KRT14 SCG3 BPIFA2 TRIM43 IGLL5 MUC1 EZR THAP1 YJU2 SDF2 TUBG1 LDHD CKAP4 TMEM161A TMEM17 UGCG CPNE8 CWC15 MZF1 UTP4 GPRC6A RTRAF GPSM2 FRA10AC1 SOAT2 DDX52 CDK11B FAHD1 H1-8 MCM6 CNIH2 DHX33 CXCL11 JKAMP TMEM150C USP24 BCL2L13 SFSWAP MTBP BBOX1 ZCCHC9 ZBTB4 S100A5 MDM4 NUBP1 ZMYND10 MED20 CEBPZ TSPYL5 TTC28 PIGL KLF9 METTL16 CYP4A11 NME6 UTP18 ELOA2 PYY CFAP276 C15orf61 ZNF816-ZNF321P SWSAP1 CLPB MAST4 SIGLEC8 KHNYN LSM7 SEBOX VPS4A DNAI3 NUDT16L1 CMIP NOP58 CTXN1 CCT6B TBP CAMSAP2 HINFP IGLL1 OR4D6 SAP18 RERE C6orf47 RPSA PCDHB3 ADGRV1 CDK2 C18orf54 MED11 PSMD4 RPS28 RFLNB MAPK8IP3 CLCC1 SKIDA1 RSRC1 IDH1 RAB11A FOXD4L4 ZNHIT2 EXOSC2 CACYBP POU6F1 DYNLT4 PIGH CYB5D1 LSM6 GNB1L SNX20 AMER3 ARMC3 OR52H1 SPATA2L SRMS MPG MAPKAP1 RPS6KB1 MAP2 ZFHX3 LRRC28 SNRNP70 PRR5-ARHGAP8 RPL7 NGB ZNF2 ZNF891 MTFP1 VAPA ZNF22 TRIO SGCD SPC24 S1PR2 TBC1D13 PARP1 E2F6 POTEI SEMA4B CDH5 COX7A2L FCHO1 SMIM43 ITGB1BP1 CNTNAP5 ATG9A ALG5 ZDHHC5 KAT8 MCM3 RPLP0 KRT85 NRROS RPS6KA5 ARRDC1 CHMP3 TRPA1 IDNK SMC1A COLEC12 KMT2E LTF RGS9 NLE1 FOXA2 LPO MTMR3 MAPK4 ADAD1 PEF1 TCAF2 TCERG1 JAK2 MNMIP1 SSR3 AQP11 OR5H6 AKAP9 GBX1 KCNK4 ZNF133 H1-1 ZNF580 CHID1 OC90 DLEC1 C1orf94 TMEM106A IRAK2 CCDC166 OR51B2 MEPE TINF2 CTNNA2 EIF3G RCE1 TOP1MT PDZD11 HOXD12

Column: ADVS-6-1900782-s006.xlsx-B-2-Unnamed_1; ADVS-6-1900782-s007.xlsx-C-Unnamed_2
Caption: Supplementary  Click here for additional data file
Genes (845): ADIPOQ ADAM19 CNOT10 RELCH APOBEC4 OR4Q3 PGM3 EFNB2 RSPH10B ITPKB NUP35 WDR87 MGST3 ERI3 MEGF10 EGR2 PGRMC2 LCE1A BTNL3 JHY CFAP276 XIRP2 UBE2E1 NFATC3 LHX1 MMUT AGAP3 ALDH3B1 PPBP BSND ZNF431 SPANXN2 NR1D1 MRPS21 FICD WDR86 LAMTOR4 COQ9 KLHL8 DEPP1 UBTD1 GARIN1B POFUT1 PRXL2C CWC25 RHEBL1 RTL5 SPATA19 UNC5D LCORL CHRNA7 SCD5 SRY PATE2 CYP2A13 DPP4 CNTNAP5 BCL11A CGN SUCO DMD TMEM250 RPL22L1 PDK2 GLMP KRT85 SOBP PUM3 NMNAT1 CAVIN3 EBI3 DNAH6 NCF4 UBE2K C15orf40 FBXO25 TARP IL17RB TSPAN1 TSPAN14 ZEB2 UGDH SCRT2 SCG3 CGNL1 CYP2R1 DYNC1LI1 SP140L MRPS2 MUS81 NUMB ROPN1 ETS1 CISD3 VPS13C DYNC2H1 FOXL1 WASHC5 NPAS4 TTI1 GRAMD1A TNK1 GNG3 NLGN4Y ZFP69 BANK1 BORA ZNF737 PITPNM3 PANK4 LPCAT2 CXCL17 MRPL47 TRPV6 TRAF1 FKBP1B OR2M7 EXOSC8 PCDH11Y TAB1 HLA-DQA1 MC4R MBOAT4 CYP2C19 UBE2Q2 MIXL1 KRT20 PYROXD1 FAM110B KRTAP9-4 PNMA3 NUCKS1 FAM241A CCNB3 PDXK NCAPH TCEAL6 CDK3 TBC1D3H HIP1R GP2 RNF8 SPATC1 SMARCAD1 ZMYM5 NUDT16L1 OR56A5 PTPRO PACS2 ZNF322 HCCS LUC7L3 PPP1R12B GPT2 CNFN UMOD ENPP1 ST7L USP17L10 KLF9 CIMAP1A STAT4 CHODL COL6A1 PRR5-ARHGAP8 FARSB PARVG XRCC4 LAMTOR1 PTPDC1 GDF10 GIT1 GNAS EQTN B3GNT2 ARPC1B RANGAP1 CDC45 CTRL ABHD10 STX19 NCAPH2 ZNF212 NDUFA2 OR52K2 NPLOC4 OR52E2 JCHAIN USP47 OR2B11 TCOF1 PLPP6 FXR2 AK5 SLC25A31 AP1AR C21orf58 DCTN2 USP17L8 HRH3 OTOG NAGPA IL31RA PPP1R7 TMEM167A SLC18A1 COIL BATF2 DMRT1 CTDSPL SLC28A1 TEX19 E2F6 ATF3 ARL13B REP15 POPDC1 C1QTNF6 DSG4 ITGA4 CCDC146 ITGB1 PRAMEF8 PTX3 IFI16 VHL THRAP3 IDNK COL5A2 EDDM3A SLC7A11 STEAP3 CCDC14 ZMAT2 PCCA LIX1L CRB2 HOXB1 CTNNA2 SLC51A MYH1 ZBTB14 STAR TSPYL6 TRERF1 RAD21 ATAD5 SLC22A24 PHYH MCM6 SHISA6 RFK TMEM108 VSX2 GRIA2 WNT4 ARL2BP ZIC3 ADIPOR1 HLA-DRB5 ANKRD17 MNS1 SYT4 DCAF10 HSPB6 ZWILCH PGP MFN2 SYK APOLD1 ZFAND4 ACTG2 ST13 NDUFS8 COA5 CCNI OTOA ERBB4 ISCU ZC3H18 OR5AP2 ADM2 ITGA7 ALX4 CDKN2D EXOSC2 LPA NSMCE4A CAV1 MEMO1 TUBB1 IRF7 CHST3 CAPG CCDC144A BIVM-ERCC5 STX5 PIK3R5 EYA4 RPA2 APOA1 TSHB PLAAT1 UPP1 SERPINB10 SLC35A2 WBP2NL KRTAP21-2 DNTTIP1 CLUH MRPS5 EFCAB9 EID2B TLR1 SPIN1 RPL34 WWP2 HRCT1 ZNF792 TNIP3 NDUFA6 GIGYF1 RP9 IFNA10 GBP5 WIPF1 KIF3A ZNF428 CXorf58 PIERCE2 CUL5 TMEM132B TMC1 ADGRG1 GSC2 HGF KIF7 ACTR10 S1PR5 ASCL4 FGF12 FNBP1 GTF2F2 CUBN TAFA5 CCDC47 VWA1 GCSAML ZNF222 DPF3 PCDH7 DAB2IP PLAAT2 TMPRSS3 ECHDC3 SGCB NIP7 FBXO6 LIFR C11orf42 CCDC124 TAF1B FMO4 SSH1 TYRP1 HHEX LIN52 DNAJB12 IQCF1 ZNF575 NDUFAF5 CHST5 FUNDC2 FHIP2A RRP15 OXCT1 GSS CAB39 PCGF5 MRPS26 PHYHD1 CD86 NRROS ZKSCAN8 RABL3 MUC1 RNF128 ANKRD18A ATPAF1 RNF168 CHMP2B NAALADL2 CCNK TASOR2 CFHR1 PPP5C SLC6A20 MSANTD4 PPP2R5E TMC8 RPS23 LRRC14 LOXL4 ARHGAP6 TPO ADRM1 IRAK1 H2AC17 CXCR1 SLC29A1 TMEM240 DCC SUN1 SMCO1 MINDY2 SUGCT FOXD4L5 SLC27A2 MEP1A ANG SLC39A12 LIPT1 GSTO2 APOL1 CACYBP PARP2 MAPDA ZNF572 DLL3 JAKMIP2 GABPB1 ZNHIT1 TIGD4 NUP42 MYBPC1 ARRDC1 ANO10 TPPP BICDL2 FAM50A RASA1 CRK ACSBG2 SYT6 FAM76B HADHA DGAT2L6 OR6C68 UBXN1 CATSPER1 DYNLT1 OR5M1 CAMSAP3 PPP1R35 ZMYND11 SLC7A9 STXBP5L ARHGEF15 MRPL4 MYO1C CHRNA5 FUT3 CTDSP2 S100B DDX39A PLEKHG6 FBXW7 HSPB2 SLITRK2 SIAH2 ZNF775 TM4SF20 HSPA14 PDF NKX6-3 SLC7A3 ZFPL1 CCDC127 TOMM20L OXER1 FCN1 FCHO2 LMX1A S100A6 GABRA1 CCDC59 LTK BEND2 GRXCR2 ERI2 AFF1 ZIK1 RIOK3 OFD1 DHFR ZNF728 ERN1 STRADB KLHL22 MEIS3 SYT13 OVCH1 SLC46A1 LGR4 AGRN TOX ATF4 HMGB3 IFT81 TMCC2 SAMD4B NPTX1 LRRC66 HID1 PSMG4 CCP110 IL18RAP VIL1 TMX2 SYT11 KRTAP5-3 RASGEF1A TRIQK SLC46A2 LNP1 C10orf71 KIAA0513 PDCD10 GDAP1 TMEM151A ZBTB17 ZNF133 NUDCD2 KLHDC8A TRAPPC2L ROS1 CARHSP1 DGKA ACOD1 FAM81A IL4 AKT3 PDGFC TBX3 PDCD2 KRT14 DYNC1LI2 FOXI3 CSAD CEP83 LRRFIP2 RBM27 TAL1 CATIP GDAP1L1 HSD17B7 CAGE1 MRFAP1 ZC3HAV1 PPP1R16A PRORP BMP2K SLC18B1 PIGZ TENT5C TBCA SLC12A1 PTGDS ADGRE1 WARS2 MIB2 ATG14 ZNF23 ITGA1 SPZ1 ATP13A1 NUDCD1 MAST1 H2AC11 PGD BET1 SRPK3 OPRPN KIF9 TNNI3 CELSR3 TTC22 RNF25 TMED3 PEX6 FNTA AK6 HOXA4 PCYT1A TMF1 HSD17B4 KNSTRN RND1 MSMO1 POLR3E THRA RHOQ ECM1 CETN3 EPS15L1 PTPRJ BTBD16 MBIP DDIT3 NEFL GMEB1 ANKRD34C KRT17 TOX2 PLEKHM1 ITGAE MNMIP1 ZNF398 TM2D1 KRTAP9-9 SCFD2 TTLL1 HSPB9 SRD5A1 CBLL1 PIAS2 DIAPH3 BOLL ATP6V0A4 DDI1 ZSWIM1 TANC2 PBK AEBP1 INSM2 DYNLT2B RNASE2 TCFL5 MED8 CXCL12 KIF12 GTF3C2 ZNF519 CSF1 GP5 RAD51AP1 USP5 AUNIP RBM25 RFX8 ITGB1BP1 SYNGR2 TMEM119 ZC3H8 CDK20 TCTN1 SFT2D1 C1orf185 SMIM13 CD5L FOXP3 SLC4A1AP SSRP1 METTL13 ZNF561 GAREM2 ICA1 FBXO16 TSACC GLCE RPS6KA4 C5orf15 NR2E3 DDIT4L TIPIN ABRA MCEMP1 NGDN MAOA RAB21 TMEM123 GALNT2 BUB3 RFXAP STX17 MAGEF1 AGPAT5 SEMA4C ZNF777 CCDC73 FHL5 FOLR2 SLC16A1 HEATR6 ZNF404 NXPE3 TFEC CEP104 FOSL2 SPINK13 ABR ABCA5 AAK1 C14orf132 TMEM165 EDN1 OR5AR1 CPNE8 KRTAP19-1 BCS1L EIF4A3 PPARG PI15 NTNG2 RHBDD3 OTUD4 CSTF1 OAZ2 ZNF300 IFT54 TINAGL1 TMEM138 SMC4 PRMT8 LYPD3 LYRM1 PIGT C11orf58 SLC4A8 METTL5 CNTNAP2 PAFAH1B1 RELA JAK1 VRK1 FSIP1 PRAMEF2 NCOA6 CD79B IFIT5 MEX3D VCAN COMTD1 TRIM6 COX19 MTF1 PMCH PER2 VPS37B PIK3CB CAB39L ADNP ILDR2 ZNF503 CYB5R3 BARHL1 TMEM39B DENND6A AMER3 PPP1R12A MYL1 MINAR2 PPP1R26 TEX11 TRAPPC2 PIWIL2 CLCN2 LCP1 ITGAM MTA3 PHLDA2 FOXD4L1 SKIL SMURF2 CFP SNAI2 TMX4 BBS1 ZNF358 PLPP4 KCNH4 IGFALS CD4 CNGB1 LIMA1 TBX4 UBE4A PAPOLA CCDC70 TTC28 GUF1 LRRC2 MOBP KLHL1 AZIN1 PLCB3 SCAMP3 GOLGA8O SNRPF EIF6 RP2 GNPNAT1 LRRC4C IRF3 SSX2IP TRIB1 AQP11 KCP PTCRA TMPRSS13 RPL7L1 GJA1 ENSA ZAP70 ENDOD1 HSH2D KRT23 RNGTT SLC44A1 ANAPC11 LGALS9C RNF114 FKTN MRPL37 TEX55 RGS9BP IFNA16 SRI MTX1 ZNF569 TSGA10 FAM124B MARCHF9 PAN3 ZNF646 DHX36 TSHZ1 ATAD1 SWSAP1 SLC34A2 TRIB3 DGKD UBE2E3 SOWAHC NCR3

Column: ADVS-6-1900782-s005.xlsx-A-1-Unnamed_1
Caption: Supplementary  Click here for additional data file
Genes (1756): SGCB TARP CNST RAD21L1 ZYX GBA1 IL3 TDO2 DENND6A RPL6 SLC22A24 TSPAN6 RFPL2 NDUFS8 COXFA4L2 ZDHHC19 RSRC1 RFC1 ANTKMT MC2R IPMK ZC3HAV1 PARP1 EFCAB9 B3GAT1 DDX53 RUVBL2 OR4S1 DEFA4 KIAA1614 FOXA2 EIF2A KRTAP25-1 TMA7 NME7 NUP43 CYB5R3 MYH13 RLIM EP400 MAP4 CXorf38 TBCA SDF2 COL5A1 ZNF575 COL5A2 DCTN3 IL4 HIVEP1 TMX4 FAM43A NACA2 TAF10 DLAT ZIC3 GPR12 LRRK1 SLC35E3 EIF3F TXNDC9 PTCRA MRGPRX4 MASTL ALKAL2 LACRT PRKCA PKD1 RBM27 PDK2 TMEM178A CHRNB4 TCFL5 IVNS1ABP TXN ARRDC1 TLN1 EGR2 IGLL5 EXOSC2 EMCN THOC3 TFIP11 TSPYL5 BCDIN3D NETO2 CTSS CHST10 NAV3 RMDN3 GDF10 TSACC TCF25 GTF2F1 STX5 ZDHHC20 WDR43 COMMD10 SCUBE1 NF2 DDX46 NDUFB4 HSFX2 CCNI HTRA2 MDFIC RPS13 UGT3A1 MAST4 C1orf94 TPPP ABR CCDC59 FGB ZBTB10 DHRS4L2 TRAPPC10 SLC8B1 TMCC3 PRKAB1 GDF9 KRTAP5-3 RTF1 RELA SHISAL2A TRIM48 KRTAP3-2 LLPH PEX6 RGPD3 INCENP ZNRF1 ATRNL1 SBDS IGDCC3 MNX1 PTCD2 ZNF136 PTAR1 IL1RAP OR10A3 PPBP OSBPL8 POP5 CITED1 GNPNAT1 KLK3 YAP1 PLPP6 GP1BA PIK3R5 PSMC2 GAPDH ALG11 C6orf47 CCDC172 DERL2 TMEM125 H3C12 NME6 POLE2 ARHGEF15 KMT2C RHBDD3 SLC26A11 FCHO2 ABCB7 CD44 MUC7 PRSS22 EIF3G ST8SIA3 PIGH RNF217 SLC6A20 PSMB1 CISD2 SGIP1 BPIFA2 ZNHIT1 DRC11 PIERCE2 EI24 PDCD7 SLITRK4 ZNF585B MC4R SFSWAP KLF9 ATM SOBP VPS13C CCT2 LENG1 SMC1A CENPK TXNDC17 PRXL2B MTMR14 PURG CCDC183 GRXCR2 CCDC13 TMEM116 RAB40C FOXD4L5 RAD21 MUCL3 RPA2 RPL13 PCYT2 RPS23 ITGB1 AMPD3 UTP4 UBA7 FAM217B NCOA6 PER1 PAPOLA PXK SMOC2 SEMA3D POLR3A DLGAP4 SHF SCG3 RPL32 RBM14 DHFR AIF1L SUN3 ADAMTS3 TMF1 RPS6KA2 TCAF2 ELOA VWA1 TACC2 NFATC3 ZHX2 RWDD4 CABS1 OR11A1 GPRIN1 SMC4 UNC45A FSIP2 TAGLN3 ZBTB42 FCAMR CHMP3 C16orf46 TSPAN31 NCAM2 BRI3 XKR4 SOX21 S1PR2 DHH FOXO1 SPATA6 CCDC9B PPARG PDCD10 HEATR5B FAM120B GTF2I TPI1 MNS1 BOLA1 ANOS1 TBC1D22B NDUFAF5 PPA2 DYNC1LI1 SPATA2L FCER2 OR51B2 LNP1 TMED3 SPDL1 CSTF1 LYRM9 NLGN4X SETDB2 PDP1 PRR5-ARHGAP8 OR5H14 DGAT2L6 ATG9A CYP4A11 TMED7 GPS2 YJU2 CHMP4B CD86 TRPA1 NHLRC3 FGF11 EIF4B GRAMD1A TSGA13 CNGB1 PSMA6 TLR1 RNPC3 SHISA5 TOP1MT SLC28A2 RAB21 HGD TBC1D30 SLC5A2 SART3 GOLIM4 SLC29A3 IRAK2 GTF2F2 PCK1 G6PC3 RPL21 EMC1 DRGX PLSCR4 MYCL SLC5A1 SAMD4B EOGT POLI DMRTA1 UBE2I CLCF1 SPIN1 TRIO CD2 TRIM68 GPATCH3 DDX19B TLK1 DYNLT4 HMMR IGFL3 BEX5 RBM15 RHEB COX8C FLRT3 ZNF492 ARHGAP20 SMIM11 ACOT13 ACTR10 EFNB1 OR5C1 PHB1 USP25 KRTAP9-2 ACSM3 NEURL2 GSTCD DSTN OVCH1 AMER3 RFXAP TMEM39B TMEM117 REPIN1 MACF1 NAIF1 OARD1 CNTD1 LCOR PHB2 ARF4 CSRP3 GTF2E2 ZNF222 CDC7 RIGI KY RNF20 CCNK CRAT IL18RAP AK5 ARHGEF9 SLC34A1 AMOTL2 NUCKS1 CDC123 STMP1 RPS25 EFR3B NUDT16L1 ITGBL1 TRAF3 RNASEL OVCA2 TUBA3E NAPB CLCC1 ALDH3B1 RMDN2 RC3H1 VPS26C SEMA4G LSM14B BTBD17 FXR1 LAMA4 TRAPPC2 USP14 MYO18A GPR4 IGLL1 SPAST MUS81 XAGE3 HTR1B LRRC61 JSRP1 NHERF1 DAPK2 NGB BUD31 MACROD2 DLEC1 H2BC21 PLAAT2 KCTD3 SLC46A2 SNAP29 SRPK2 FOXO3 TSPAN5 OR6C74 ZNF124 PPP1CB PRTN3 EFCAB5 SPANXN4 MTFP1 PHF10 ADGRF5 AQP11 KIAA0319L CORO1A PSMB4 PHF7 KIF12 SCN4A KDELR1 POLR1H RAB25 TDRD12 GPX8 LRRFIP2 POLR3K HMHB1 STEAP2 HSPA5 FAM110B HOXA6 CDKN2D SSTR2 BATF2 PSMD3 GIMD1 VIPAS39 GP5 CCSER1 BOLL MRFAP1 DAOA TOX2 PTCHD4 ZNF747 TOP3A SGCD FAM3C KCNH6 CDK5R1 MIXL1 SPATA12 HSPB2 MAML3 TMPRSS3 NPM1 HSPB9 GALNT2 ZNF365 MYLK GNG3 DCAF1 CTDP1 EIF2AK4 CYFIP1 OR2B11 NMNAT1 ANAPC11 POMT2 PUF60 CYP21A2 C4BPA MT1A POLA1 COA1 CFAP298 MRPL37 CARM1 OC90 MEPE SYN3 SLC28A1 MRPS30 NUDCD2 UBOX5 ST13 CALN1 OGDH SETD9 CWF19L2 ARL14EP ARMC5 DGKB NKX6-3 PACSIN2 CLEC2B FGFRL1 ZWILCH DUSP10 ATP10B RGPD1 ABCC2 TOP2A YBX2 NME9 ARSK TMEM184A DYNC1LI2 HSPA14 ADAT1 ZIM2 AP2B1 CYTH3 ABHD17A POLRMT C3orf18 IRAK1BP1 CD96 NUP50 CBR3 NRBP1 CTNNBIP1 SMARCE1 ADSS2 RPL3 H1-1 TBC1D13 POFUT1 PGM3 ITGB1BP1 CHRNA7 TUBGCP4 ANKRD1 MCHR1 EED DHX8 LRFN2 GPSM1 CCDC124 AKAP4 NOP58 PRKAR1A MAP2K1 TEX36 MYBL1 FAM171A2 ALDOA POLR3G FAM204A GBP1 EFNA2 JAK2 COL14A1 MEGF9 NGDN SLC29A2 POLR2J2 CCDC116 NRROS CDC42EP4 CSTA GLI1 ARFIP2 KMT2E PMF1 RPA3 EZR SPATA46 FNTA MBD5 HOXB1 PLBD1 AKTIP C1orf185 NAGLU CCDC73 DYRK3 METTL13 SPATA19 PSMA2 SNRNP35 PSMD12 SYNGR3 MLYCD AKR7A3 CLPB ERCC6L SPSB4 PHLDB3 CHL1 FAM171B TLR8 IL15RA IFT57 RAPGEF2 ERH STK31 GCGR MANF UBN2 EQTN PARVG LSM2 GNAS ZNF816-ZNF321P MRPL44 LIN52 SRY NOP10 SAP30BP ZNF615 TNNT2 NUDT22 COL11A1 METTL21A SAPCD2 PTTG1 ADGRG1 SIGLEC7 DDX24 GAST ADCY4 OR11H2 VAMP4 PCCA ZNF736 SNRPA RADX RAB5B TMEM161A LNX1 SIK2 VCAN ITSN2 C3orf38 PGCKA1 DDRGK1 DDX3Y TMEM218 LDHD CCDC71L TRIM4 WDR46 SAT2 RPL5 CXCL10 PDS5B MRPS2 MPHOSPH8 HMBOX1 ANKRD65 CYP2C9 FLACC1 RBAK-RBAKDN PPP2R1A PDGFC MCRIP2 PARN C19orf25 TTLL5 EBLN1 ABAT RHOT1 RHCE HLTF CCDC3 TBXA2R HOMEZ SLITRK2 PSMD7 ANKS3 S100PBP SRSF4 ELN POLR2I NFYA ZC3H18 CYTH1 APOM PKD2L2 HNRNPC TRMT112 CSMD3 FIG4 L3MBTL3 OR2D3 HERC2 ANKZF1 COA5 ZMAT2 NAV1 HNRNPAB KPNB1 NKX2-1 BSND SP6 DDX21 PABPC3 KRTAP4-6 HMGB3 SLC25A45 VAPA PLPP3 NKX1-2 SLC33A1 POMP EIF2S1 C5orf47 TGFB1I1 CASZ1 PRKCI TFCP2 TUBB1 MFF FAHD1 CAPN3 NADK2 PPDPFL SMIM43 SERF2 DTD1 PAXBP1 WDR81 RPAP2 PGS1 PGRMC2 MIPOL1 SUGCT HDGFL1 IFT74 SYAP1 DCTPP1 CCDC166 OPRPN IARS2 CTNNA2 OR5L1 HID1 LIF BBS1 RABEPK SPINK13 CDK1 FBXO6 IL37 SLC9A4 SDAD1 ITFG1 GSTO2 RP2 SPC24 REEP4 C9orf50 TRERF1 ATP6V0E2 KCNT1 KIFAP3 CUX1 SIGLEC14 RPSA KRT36 MAOA ITGA3 SRD5A1 SPATC1 SCEL KCNC3 UPP1 PCBP1 DTX3 PXDNL DDR2 CDK7 OR4Q3 SLC46A1 OAT ATP5PF EMC9 MED8 PSMG4 PPP1R12A HLA-E WFDC9 PEX19 ING3 XYLB LHX6 SWT1 MAPDA DNAJB12 RGS16 TBCE PCF11 ACSBG2 YARS1 RNPS1 KCNV2 SPATS2 MROH1 PSMD14 FCHO1 NRG4 PSMA3 SYT13 GPRC6A TNFRSF8 PEX26 MEIG1 SLC44A1 KRTAP9-4 RNGTT IRF7 GNB1L SBSN NPTX1 MBOAT4 FANCE STRN4 GPC2 GNG11 STAT1 ARMC1 KCNRG ELAC2 LUC7L3 ZNF574 PSMB3 IGF1 WSB1 SNAPC4 APOLD1 HECTD2 NCAPH KRTAP4-9 ZNF496 ACVR2B NPEPL1 CENPH LRRN4 MAF1 SMAP2 MARCHF9 CEBPA LETMD1 VPS35 ARPC2 DDIT3 HELQ SLC4A7 CAPSL GAP43 ARHGAP32 CAPG ANAPC4 ADAMTS18 PCDHB3 NRF1 GFAP TRIM58 CDK11B PTPN18 PRPF18 MYL1 OR5H6 PRSS55 OR8U3 RPUSD3 AMDHD2 GLIPR2 MPG LGI4 ZNF428 HPRT1 TEX261 FBXO47 YIPF4 FRAS1 SEMA5A KLK5 CYP2C19 ZNF267 PMCH TRAF3IP2 MCTP1 KLHDC8A SLC17A6 SNRPF STX12 DNAJC5B NPRL3 DOCK1 STK36 PTX4 TLE2 TRPV2 HNRNPA1L2 CIMAP1A PLPPR4 RCE1 CDC45 R3HDM1 CCT6B ENO1 RUSF1 CH25H PALMD CTDSP2 HPS3 MRPS18B ENO4 MYADML2 POLR3F INPP4B KCNMB4 DMXL1 LCMT2 RANBP17 SLC4A8 GLIPR1 UTP14A TTC28 SNX20 HUWE1 OTUD7A TSR2 ECHDC2 ATOH8 PINLYP ADM5 HDAC9 PRIM1 GMIP LRRC72 LEFTY2 FGF5 DRC9 KLRC3 NCAPD2 C10orf71 SELP CDH5 ATF4 MGARP MMP19 SSX3 NTNG2 ATF3 CYB5B CPNE9 FLII C1QL2 NPAS4 NDUFAF6 PIGL THRA EIF1AX YWHAH OR5AP2 MEF2D GPR33 TMEM165 KRTAP9-6 JAM3 SETD1B PRDX1 PPFIBP1 C9orf57 ACTR1B TTC22 DYNLRB1 ZBTB4 GABRG1 OVOL2 AGAP3 TULP1 ICAM1 SLC16A3 SPATA31F1 MOBP ARAP2 CCDC146 CBY3 TSLIG3A TIGD1 LGALSL SNRNP48 POLR1A OR51G1 GALC CAV1 WIPI2 DAB2IP COQ9 C8G DDX56 NDUFA1 PHLDA2 ARHGEF39 TBX5 TPST2 GIMAP8 GGT1 SPIRE1 SETD1A FAM229B OFD1 CENPC COMTD1 PSIP1 RSPRY1 ERF UBXN4 MED14 STK32A PTX3 COLEC12 EIF3J ATP6V0A1 RAN GPR87 RGS18 FRY CCDC112 TCEAL7 KCNN2 ZNF232 TMCC2 SIGLEC8 ZFP2 RHEBL1 GADD45GIP1 IDH1 NEK8 ERP27 PLK5 OCEL1 CUEDC2 ZNF777 OR2L2 PSMB7 CYP2A6 SEBOX PHETA1 ENDOD1 TRIB3 SEC23IP CSF3R CFAP144 FAM216B NDOR1 KCNK4 NUS1 PPP1R10 TMC1 CETN2 C11orf87 KIF3A MAPK8IP3 SFN CD4 RPL36A IL1R1 NUP85 GMEB1 VCP ZNF682 LIPT1 OR2AG1 RGS9 SAFB IL18 AJAP1 CDKN2AIP MAPK4 CHRNA10 CDC26 RAB40AL SYNE1 ZNF569 PAXX ATP6V1C1 MMP15 B3GNT6 TSPAN1 POLG2 MIER2 SRMS EIF6 RND1 NTRK1 KRT17 CDH1 LARGE2 LRP2BP CSTF3 RAB1B MLF2 TMEM53 HHEX AMER2 FOSL2 ACKR4 ICE2 PCARE CERT1 CD69 UBE2E1 SEL1L2 ADAM19 TPM2 HTR3E BCL11A LRRC24 PTPN21 AASS SENP6 TIPIN NPBWR1 PSMD6 MED30 PAK4 MRPL40 GDPD5 ZNF853 TICRR RNF183 SERPINB1 LDLRAD4 PHLDA3 SRPK3 ANKRD36 LTK H2AC17 LYSMD2 ELOVL2 C1orf141 CATSPER1 DPF3 FHL2 GIT1 ZNF358 RPS12 TFDP2 BIRC7 KRTAP10-9 CSAD GID4 MSANTD4 ZBTB14 RPL7L1 FOXL1 HENMT1 PTPRT PM20D1 GSTA3 TXNDC8 MUC22 B4GALT3 CDA AURKB SNRPD1 TBC1D26 TMEM25 E2F6 GPX5 MTX1 ITIH3 EBI3 CPXM2 FBXO16 SLC36A4 CA7 SOX12 HEY2 TENT5C WSB2 SIAH1 TCEAL6 LCORL CEP104 FAM86B2 VHL ABCC1 USP4 RPL23A POTEI RPS6KA5 LAMTOR4 INSM2 FTL GABRA4 KRT84 RSL1D1 SRSF1 OR10S1 DICER1 SMIM7 ZNF133 MPZ ZNF160 U2AF1 RRM1 PSMA5 C1QTNF2 PYY CC2D2B ITGA4 OR52K2 ADAM2 LLGL2 PBK ANO10 MAPT SLC25A16 NMI KBTBD8 LILRB4 C2 AGA CSPG5 MGRN1 ECD KRT5 EEF1B2 PLPPR5 CAVIN3 GJB2 KBTBD13 SLC5A11 FHL5 KCNT2 COQ2 CKAP4 LRRC28 POLR1G PAX1 SFPQ HOXA3 TMED10 POLR2J ROR2 CDK18 EIF4E1B TMEM235 ATP2A3 PRELID3B CYP3A7 LILRB5 TFAP2E GAREM2 TRAPPC8 LPCAT2 NR2C2 ANP32B PSMD1 BAIAP3 ATPAF1 PGD FARSA KIF2A EFR3A ADIPOQ CAGE1 PGGT1B ANKRD12 STMN3 TRMT10B IL13RA2 CRHBP ARF5 BEND2 DDX59 RPAIN ZNF732 UNC5D TBX4 RPS21 KIF11 TBC1D3H RALA CRCP PTGDS TCOF1 HSPB6 TRAPPC2L PTEN CASS4 TNFSF9 POU2F1 WASHC5 DYNC2H1 SEMA6D LRRC14 UBQLN3 MAP2 SP9 HSPH1 PPP1R26 SYNGR2 CSF1 BLZF1 S100A5 ARHGAP6 SNX22 FBXO25 VGF KHNYN CRK NPLOC4 ZNF580 GRB2 RIC3 HSD17B3 CKMT1A SLC50A1 FOXD4L1 KRTAP10-12 PTMA CA8 NTNG1 RIOK3 FBLN5 N4BP2 MRPS21 NDST4 DPPA2 CCL24 ITGAM APOH CYP3A43 LYRM1 ZDHHC8 RYR2 SKA2 ATXN7L2 TPCN2 PSMD4 CD180 FGF12 DYNLT2B SART1 TRAF1 IL17RB AP3S1 RIF1 UPP2 KIF9 TFG SELPLG LTF TMEM108 RC3H2 SOCS4 RAB11A TMC8 SMNDC1 PEG10 TNXB MIX23 TANC2 STS ISCU EME2 KRT14 HOXB8 LOXL4 SLC29A1 PACS2 KLHL22 ARL13B SLC39A12 AGAP1 FAM170A HOXD12 AKT3 TEX47 POU6F1 EIF4A3 ETV6 SUCO HECTD1 SFR1 NIFK RFLNB POLR2D IFT54 H2AZ1 TSNAXIP1 MDN1 C18orf54 SPINT4 FAHD2B BRD8 C2CD5 CELF5 TRNT1 CCDC70 TRIM7 LAPTM4A UROD SCN11A OR6C68 VPS37B GAPT HIRIP3 PLCZ1 PIWIL1 IL27RA SIRPB1 ANKRD34C FCGR1A AGPAT5 OR2M7 KCNH4 GNA11 UBTD1 COL6A1 CFAP276 ADAD1 AKAP9 FGFBP2 NIP7 RNF19A EPS15L1 MRPL20 WDPCP OR10G8 FSD1 PLN VARS2 LIMA1 CISH SLC4A5 TRIM43 SLC9B2 LCE1A SMARCD3 LTB4R2 RNF41 OR5M1 CHODL TAL1 RSPH10B GJB4 ARL4A ATP12A ZNF676 CCR7 CACYBP ZNF891 USP6NL PUS7L RNASE1 EIF5 ZNF639 GPR173 UBE2K NXNL1 CTU2 PRPF4 CCDC28A LRTM2 HSD17B7 AK7 SEH1L POLE FNBP1 HDAC3 OR4K1 EDC4 TCP11X2 HGF UGT2B4 GBX1 GLYR1 KLHL2 PRMT8 SOX5 APOF USP38 POLD4 AADACL3 CDH4 TMEM134 RPS6KB1 COX19 CDH24 TPO CD24 AAK1 ZNF8 QTMAN LAMTOR1 SPOCK3 TAS1R2 FAM32A S1PR5 ZXDA STEAP3 TBL1Y ZDHHC5 PREPL CNTNAP5 ELL ZNF165 NECTIN3 RAD23B GABPB1 NAB2 DDX19A CEP290 IDE CHST13 SIAH2 TRIM38 OR1J1 ZC3H11A GOLGA8B KNOP1 C14orf132 SLC51A WDR6 ZCCHC10 TOMM20L TMEM123 CNTNAP2 PTPN2 ASAH2B POLB FCN1 MMUT CAMSAP2 QDPR CLBA1 OR2W3 CBFB SPATA31A6 FUT8 ZNF622 RTN4RL1 OTOG APBB3 ELF5 SYNCRIP NAPSA ZNF382 SRP54 RBM43 C2CD4A MRPS7 ATXN7 COX7A2L PRPF19 ELOA2 CACNG1 PRRX2 PDF KLF1 RPL23 OXCT1 EBF3 PLCB3 SLC34A2 VAC14 TXNRD1 RPF1 STX2 MAB21L4 PCDH1 HDDC2 SLF2 MDM2 ARHGDIG HSPA1L C1orf53 SHARPIN SHLD1 TCAF1 ZNF106 FN3KRP XK MAPKAP1 STAP1 MPV17L CNOT10 ARHGAP21 CHRNB1 LSM6 TTC1 WTAP EPCIP PRKCH CATSPERG CACNA1F MYO1C ZNF561 DUT B3GNT4 SGO1 CFHR1 MIB2 FAM124B LHX1 ALG5 SEMA4C CHEK1 KIAA0586 EXOSC8 KRTAP4-7 HS3ST5 B4GALNT1 CCNH CGNL1 ZNF394 BTBD6 MEIS3 RPL11 RDX OAZ2 PARP8 DCUN1D1 POU6F2 WDR87 ATG16L1 FOLR2 ARPP21 CPNE8 FIZ1 ANKRD17 STAT4 LHFPL1 LRIT3 POLR2K HOXD9 BRD4 PMP2 CLN5 DNAH12 PPP3CC MOB3C PSTK PSORS1C1 CLPSL2 KRT23 TBCD KHDRBS3 DBF4 SUN1 GPT2 GPR139 CWC25 OR4D6 IGLON5 STX17 TOMM20 TTI1 TNK1 TMEM150C RNF8 DAB2 JKAMP PTPRJ SPOCK2 RPS2 ARHGEF10L C4orf36 DYNLL1 NES RASSF2 OR4C11 STAM2 DNM1L NR1D1 PSMD13 HADHA ELP1 KMT2B TBL1X TAF4 USP46 TINAG PPEF1 TRPM5 ZNF469 ASPH ZNF17 GAD1 RNF133 SLC25A41 PCGF1 RABGGTB WNK3 LCE4A ZNF70 ZNF552 NKX6-1 CXCL12 ZNF182 ELP4 PRORP DEK HNRNPU RAD52 ZNF2 NSG2 CXCL11 DPY19L4 MEMO1 PRAG1 PYROXD1 SCAND1 ZNF329 CATSPERD ECM1 MAU2 PCDHB2 TUBA1B XRCC6 UBR7 SPANXN2 PRKAA1 MRTFA ZFAND1
